Source: Rummagene, which extracts columns of genes from supplementary tables. Genes are given as human symbols even where the study used another organism, and not in the table's order.

Genes (7): CTNNB1, ERBB4, DNMT3A, EZH2, ERBB2, CSF1R, EGFR
Column: bcr-2020-236934.nxml--Unnamed_1
Caption: Molecular analysis of tumour pathological tissue was performed, and the data are reported in **table 1**  Molecular analysis was performed on DNA from formalin-fixed paraffin-embedded tissueSKT11SMAD4SMARCB1SMOSRCTP53TSC1VHLWARNINGStrand bias

Genes (8): FGFR1, FOXL2, GNAQ, FGFR3, FGFR2, GNA11, FLT3, FBXW7
Column: bcr-2020-236934.nxml--Unnamed_2

Genes (8): IDH1, HRAS, GNAS, JAK3, HNF1A, IDH2, JAK2, KDR
Column: bcr-2020-236934.nxml--Unnamed_3

Genes (8): PIK3CA, RB1, NPM1, PTPN11, RET, NRAS, PTEN, PDGFRA
Column: bcr-2020-236934.nxml--Unnamed_5

Genes (7): SMARCB1, TSC1, SMAD4, SMO, VHL, SRC, TP53
Column: bcr-2020-236934.nxml--Unnamed_6

Paper: PMC7757514
